Paper: PMC10170694
Gene lists read by software from the paper's tables and supplementary files (Rummagene). Names were converted to human gene symbols, whatever the organism studied; row order is not kept.

Column: 13062_2023_372_MOESM2_ESM.csv--brown4
Caption: network revealed a high level of modularity of synaptic genes (Fig. 3A, Additional file **2**)  Additional file 2. Table S2. List of genes in each of the modules identified with WGCNA
Genes (117): ABI2, ACTN1, ADD2, ADORA1, ARC, ARHGEF2, ARHGEF9, ARPC2, ATP2B1, ATP2B2, ATP2B4, ATP8A1, BAIAP2, BSN, C1QL3, CABP1, CACNA1E, CACNA2D1, CACNB1, CACNG3, CAMK2A, CAMK2B, CAMK4, CHRM1, CNIH3, CNKSR2, CORO1A, DBN1, DGKB, DGKZ, DLG1, DLGAP1, DLGAP4, DOC2A, DTNBP1, EPHA4, ERC2, FKBP1A, FRRS1L, GABRB1, GABRB3, GIPC1, GRIA2, GRIA3, GRIN2B, GRM3, GSG1L, HOMER1, HPCA, IGSF9B, ITPKA, ITPR1, KCNB1, KCNMA1, KPNA1, LRRC4C, LZTS1, LZTS3, MAL2, MAPK1, MARK2, NGEF, NPTX1, NPTXR, NRCAM, NRGN, NRN1, NRXN1, NUMB, NUMBL, OLFM1, PAK1, PLCB1, PPP1R1B, PPP1R9A, PPP3CA, PPP3R1, PRKCB, PRKCG, PRRT2, PSD, PTK2, PTK2B, PTN, RGS14, RGS7, RTN4, RTN4R, SEC22B, SEPTIN11, SEPTIN5, SEPTIN8, SH3GL2, SH3GLB2, SHANK1, SHANK2, SIPA1L1, SLC17A7, SLC1A2, SLC30A3, SLC8A2, SLITRK1, SNCA, SORT1, SPTBN2, STX1A, STX6, SV2B, SYNE1, SYNPO, SYT4, TAMALIN, TRIM9, TTYH1, WASF1, YWHAH, YWHAZ

Column: 13062_2023_372_MOESM2_ESM.csv--cyan
Caption: network revealed a high level of modularity of synaptic genes (Fig. 3A, Additional file **2**)  Additional file 2. Table S2. List of genes in each of the modules identified with WGCNA
Genes (5): ACHE, CDH1, CLU, NOS1, P2RX2

Column: 13062_2023_372_MOESM2_ESM.csv--red
Caption: network revealed a high level of modularity of synaptic genes (Fig. 3A, Additional file **2**)  Additional file 2. Table S2. List of genes in each of the modules identified with WGCNA
Genes (21): ACTB, ARF1, ATP6V0D1, ATP6V1D, CFL1, CNIH2, CYTH2, GNB5, GPM6A, HRAS, NAPA, PIN1, PPP1CA, RAB26, RAP1B, ROGDI, SDCBP, SEPTIN7, SNAP25, SYT5, TPD52

Column: 13062_2023_372_MOESM2_ESM.csv--blue
Caption: network revealed a high level of modularity of synaptic genes (Fig. 3A, Additional file **2**)  Additional file 2. Table S2. List of genes in each of the modules identified with WGCNA
Genes (52): ACTG1, AKR1A1, AP2M1, ARPC5L, ATAD1, ATP6V0C, ATP6V1B2, ATP6V1C1, ATP6V1E1, ATP6V1G2, ATP6V1H, CAMK1, CAPZB, CDC42, CDK5, CLTA, CLTB, EIF2S1, EIF4E, EIF5A, GAPDH, GDI2, GLRB, HNRNPH2, HNRNPK, HSPA8, LAMP1, MAP1LC3A, NPTN, NSG1, PFN1, PFN2, PPP2CA, PRKAR1A, RAB11A, RAB11B, RAB18, RAB2A, RAB3A, RAB4B, RAB5A, RAC1, RPL4, SNAP47, SNCB, STX7, TUBA1A, VAPA, VDAC1, VPS35, YWHAE, YWHAQ

Column: 13062_2023_372_MOESM2_ESM.csv--green
Caption: network revealed a high level of modularity of synaptic genes (Fig. 3A, Additional file **2**)  Additional file 2. Table S2. List of genes in each of the modules identified with WGCNA
Genes (26): ADD1, APBA2, APBB1, ARHGDIA, BIN1, CAMKV, CLSTN1, CSPG5, CTNNB1, CYFIP2, DNM1, MAP2K1, MAPK10, NAPB, NCKAP1, NSF, NSMF, PACSIN1, PIP5K1C, PRKAR1B, SNAP91, STXBP1, SVOP, SYN1, SYN2, TRIM3

Column: 13062_2023_372_MOESM2_ESM.csv--black
Caption: network revealed a high level of modularity of synaptic genes (Fig. 3A, Additional file **2**)  Additional file 2. Table S2. List of genes in each of the modules identified with WGCNA
Genes (19): ADRA1A, ALK, CNN3, ERBB4, FRMPD4, GAD1, GAD2, GRIK1, GRIK2, HAPLN1, HOMER2, KCNN2, MAPK3, MPDZ, RAB3C, RGS7BP, SLC32A1, SLC6A1, SV2C

Column: 13062_2023_372_MOESM2_ESM.csv--white
Caption: network revealed a high level of modularity of synaptic genes (Fig. 3A, Additional file **2**)  Additional file 2. Table S2. List of genes in each of the modules identified with WGCNA
Genes (5): AKAP7, CNTN6, DNM3, NCAM1, PAK3

Column: 13062_2023_372_MOESM2_ESM.csv--pink
Caption: network revealed a high level of modularity of synaptic genes (Fig. 3A, Additional file **2**)  Additional file 2. Table S2. List of genes in each of the modules identified with WGCNA
Genes (14): AP1S2, CACNG5, CALB2, FXYD6, GLRA2, MAGI3, PCDH8, PTPRZ1, SLC18A3, SORCS3, SYNPR, TIAM1, WNT5A, WNT7A

Column: 13062_2023_372_MOESM2_ESM.csv--yellow
Caption: network revealed a high level of modularity of synaptic genes (Fig. 3A, Additional file **2**)  Additional file 2. Table S2. List of genes in each of the modules identified with WGCNA
Genes (31): APP, ARFGAP1, ARL8B, ATP1A3, ATP6AP1, ATP6V0A1, CANX, CAPRIN1, CLPTM1, CLSTN3, CTBP1, CTTN, DNM1L, EEF2, EIF4G2, PPP2R1A, PRKACA, PTPRA, RAB14, RAB6A, RNF10, RTN3, SCAMP1, SCAMP5, SGTA, SV2A, SYNGR3, SYP, SYT11, VAMP2, VCP

Column: 13062_2023_372_MOESM2_ESM.csv--turquoise
Caption: network revealed a high level of modularity of synaptic genes (Fig. 3A, Additional file **2**)  Additional file 2. Table S2. List of genes in each of the modules identified with WGCNA
Genes (79): ATP6V1F, ATP6V1G1, CALY, CRIPT, DPYSL2, HNRNPA2B1, HNRNPH1, PSENEN, RPL10, RPL10A, RPL11, RPL12, RPL13, RPL13A, RPL14, RPL15, RPL17, RPL18, RPL18A, RPL19, RPL21, RPL23, RPL23A, RPL24, RPL26, RPL27, RPL27A, RPL28, RPL3, RPL30, RPL31, RPL32, RPL34, RPL35, RPL35A, RPL36, RPL36A, RPL37, RPL37A, RPL38, RPL5, RPL6, RPL7, RPL7A, RPL8, RPL9, RPLP0, RPLP1, RPLP2, RPS10, RPS11, RPS12, RPS13, RPS14, RPS15, RPS15A, RPS16, RPS17, RPS18, RPS19, RPS2, RPS20, RPS21, RPS23, RPS24, RPS25, RPS26, RPS27, RPS27A, RPS28, RPS3, RPS4X, RPS5, RPS6, RPS7, RPS8, RPS9, RPSA, UBA52

Column: 13062_2023_372_MOESM2_ESM.csv--magenta
Caption: network revealed a high level of modularity of synaptic genes (Fig. 3A, Additional file **2**)  Additional file 2. Table S2. List of genes in each of the modules identified with WGCNA
Genes (23): BCAN, CACNG2, CNTNAP4, CPLX1, DYNLL2, ELAVL2, FEZ1, GABRD, GRIA1, KCNA1, KCNC1, KCNC2, KCNC3, NEFH, PACSIN2, PHB1, PNKD, PPP1CC, SCN1A, SPARCL1, SYT2, SYT3, VAMP1

Column: 13062_2023_372_MOESM2_ESM.csv--tan
Caption: network revealed a high level of modularity of synaptic genes (Fig. 3A, Additional file **2**)  Additional file 2. Table S2. List of genes in each of the modules identified with WGCNA
Genes (11): CALB1, CDH13, CTNND2, GRIK3, GRIN3A, GRM1, NETO1, RAB27B, RAB3B, RGS9, UNC13C

Column: 13062_2023_372_MOESM2_ESM.csv--salmon
Caption: network revealed a high level of modularity of synaptic genes (Fig. 3A, Additional file **2**)  Additional file 2. Table S2. List of genes in each of the modules identified with WGCNA
Genes (6): CNR1, EPS8, HTR3A, NRXN3, P2RY1, SHISA9

Column: 13062_2023_372_MOESM2_ESM.csv--midnightblue
Caption: network revealed a high level of modularity of synaptic genes (Fig. 3A, Additional file **2**)  Additional file 2. Table S2. List of genes in each of the modules identified with WGCNA
Genes (5): KCNA2, MYO5A, RAB6B, SLC6A17, YWHAG

Column: 13062_2023_372_MOESM1_ESM.csv--gene
Caption: To calculate the specificity per gene in Additional file **1**  Additional file 1. Table S1. Ranked list of synaptic genes according to their maximum cell type specificity
Genes (1042): AAK1, ABHD17A, ABHD17B, ABHD17C, ABHD6, ABI1, ABI2, ABI3, ABL1, ABL2, ABLIM3, ABR, ACAN, ACHE, ACTB, ACTBL2, ACTC1, ACTG1, ACTN1, ACTN2, ACTR2, ACTR3, ADAM10, ADAM22, ADAM23, ADCY1, ADCY8, ADD1, ADD2, ADD3, ADORA1, ADORA2A, ADORA2B, ADRA1A, ADRA2A, ADRA2C, ADRB1, ADRB2, AGAP2, AGRN, AKAP12, AKAP5, AKAP7, AKAP9, AKR1A1, ALDOC, ALK, AMPH, ANKS1B, ANO1, ANO2, ANXA1, AP1G1, AP1S2, AP2B1, AP2M1, AP3D1, APBA1, APBA2, APBB1, APC2, APH1A, APOE, APP, ARC, ARF1, ARF4, ARF6, ARFGAP1, ARFGAP3, ARFGEF2, ARHGAP22, ARHGAP39, ARHGAP44, ARHGDIA, ARHGEF15, ARHGEF2, ARHGEF7, ARHGEF9, ARL6IP5, ARL8B, ARPC2, ARPC5L, ARRB2, ATAD1, ATG9A, ATP1A3, ATP2B1, ATP2B2, ATP2B3, ATP2B4, ATP6AP1, ATP6V0A1, ATP6V0A4, ATP6V0C, ATP6V0D1, ATP6V1B1, ATP6V1B2, ATP6V1C1, ATP6V1D, ATP6V1E1, ATP6V1F, ATP6V1G1, ATP6V1G2, ATP6V1H, ATP8A1, AURKA, AXIN1, BACE1, BAIAP2, BAIAP3, BCAN, BCAS1, BCL11A, BCR, BEGAIN, BIN1, BSN, BTBD9, C1QBP, C1QL1, C1QL2, C1QL3, CABP1, CACNA1A, CACNA1B, CACNA1C, CACNA1D, CACNA1E, CACNA1H, CACNA2D1, CACNB1, CACNB2, CACNB4, CACNG2, CACNG3, CACNG4, CACNG5, CACNG7, CACNG8, CADM1, CADM3, CADPS, CADPS2, CALB1, CALB2, CALD1, CALY, CAMK1, CAMK2A, CAMK2B, CAMK4, CAMKV, CANX, CAPRIN1, CAPZB, CASK, CASKIN1, CBLN1, CBLN2, CDC42, CDH1, CDH10, CDH11, CDH13, CDH2, CDH23, CDH6, CDH8, CDH9, CDK5, CDK5R1, CDKL5, CFL1, CHMP2B, CHRM1, CHRM2, CHRM3, CHRM4, CHRNA1, CHRNA10, CHRNA3, CHRNA4, CHRNA5, CHRNA6, CHRNA7, CHRNA9, CHRNB1, CHRNB2, CHRNB3, CHRNB4, CHRNE, CHRNG, CLCN3, CLEC3B, CLPTM1, CLSTN1, CLSTN2, CLSTN3, CLTA, CLTB, CLTC, CLU, CNIH2, CNIH3, CNKSR2, CNN3, CNR1, CNTN1, CNTN2, CNTN5, CNTN6, CNTNAP1, CNTNAP4, COMT, CORO1A, CPEB1, CPEB2, CPEB3, CPEB4, CPLX1, CPLX2, CPLX3, CPSF2, CPT1C, CRIPT, CRK, CRKL, CRTC1, CSNK2B, CSPG5, CTBP1, CTBP2, CTNNA2, CTNNB1, CTNND1, CTNND2, CTTN, CTTNBP2, CUL3, CYFIP1, CYFIP2, CYTH1, CYTH2, DACT1, DAG1, DAGLA, DAPK1, DBN1, DBNL, DCC, DGCR8, DGKB, DGKE, DGKI, DGKQ, DGKZ, DICER1, DISC1, DLG1, DLG2, DLG3, DLG4, DLG5, DLGAP1, DLGAP2, DLGAP3, DLGAP4, DMD, DMXL2, DNAJB1, DNAJC5, DNAJC6, DNM1, DNM1L, DNM2, DNM3, DOC2A, DOC2B, DOCK1, DOCK10, DOCK7, DPYSL2, DPYSL3, DRD1, DRD2, DRD4, DRD5, DROSHA, DRP2, DTNBP1, DVL1, DVL3, DYNLL2, EEF1A2, EEF1D, EEF2, EEF2K, EFNA5, EFNB1, EFNB2, EFNB3, EGLN1, EHD1, EIF2S1, EIF3A, EIF3B, EIF4A3, EIF4B, EIF4E, EIF4EBP1, EIF4EBP2, EIF4G1, EIF4G2, EIF5A, ELAVL1, ELAVL2, ELAVL4, EPHA3, EPHA4, EPHA7, EPHB1, EPHB2, EPN1, EPS15, EPS15L1, EPS8, ERBB4, ERC1, ERC2, EXOC2, EXOC3, EXOC4, FARP1, FBXL20, FBXO2, FBXO45, FEZ1, FGA, FGG, FILIP1, FKBP1A, FLNA, FLOT1, FLOT2, FLRT3, FMR1, FRMPD4, FRRS1L, FUBP1, FXR1, FXR2, FXYD6, FYN, FZD1, FZD4, FZD5, FZD9, GABBR1, GABBR2, GABRA1, GABRA2, GABRA3, GABRA4, GABRA5, GABRA6, GABRB1, GABRB2, GABRB3, GABRD, GABRE, GABRG2, GABRG3, GABRR1, GABRR2, GAD1, GAD2, GAP43, GAPDH, GDI2, GHRL, GHSR, GIPC1, GIT1, GIT2, GLRA1, GLRA2, GLRA3, GLRB, GNB5, GPC1, GPC4, GPC6, GPER1, GPHN, GPM6A, GRIA1, GRIA2, GRIA3, GRIA4, GRID1, GRID2, GRIK1, GRIK2, GRIK3, GRIK4, GRIK5, GRIN1, GRIN2A, GRIN2B, GRIN2C, GRIN2D, GRIN3A, GRIN3B, GRIP1, GRIP2, GRIPAP1, GRM1, GRM3, GRM4, GRM5, GRM7, GRM8, GRN, GSG1L, GSK3B, HAP1, HAPLN1, HIP1, HIP1R, HNRNPA2B1, HNRNPA3, HNRNPAB, HNRNPD, HNRNPH1, HNRNPH2, HNRNPK, HNRNPM, HNRNPU, HOMER1, HOMER2, HOMER3, HPCA, HRAS, HSPA8, HTR1A, HTR1B, HTR2A, HTR3A, HTR5A, HTR7, HTT, IGSF9B, IL1RAP, IL1RAPL1, IL1RAPL2, INA, IQSEC1, IQSEC2, IQSEC3, ITGA8, ITGB1, ITGB3, ITGB5, ITPKA, ITPR1, ITPR3, ITSN1, JAK2, KALRN, KCNA1, KCNA2, KCNA3, KCNA4, KCNAB2, KCNB1, KCNC1, KCNC2, KCNC3, KCNC4, KCND2, KCND3, KCNH1, KCNJ2, KCNJ3, KCNJ6, KCNJ9, KCNMA1, KCNN2, KCNQ5, KIF17, KIF5A, KLHL17, KPNA1, KPNA2, KPTN, L1CAM, LAMA2, LAMA4, LAMA5, LAMB2, LAMC1, LAMP1, LCK, LGI1, LHFPL4, LIN7A, LIN7C, LPAR2, LRFN1, LRFN2, LRFN3, LRFN4, LRFN5, LRRC4, LRRC4B, LRRC4C, LRRC7, LRRK2, LRRTM1, LRRTM2, LRRTM3, LRRTM4, LYN, LZTS1, LZTS3, MADD, MAGI1, MAGI2, MAGI3, MAL2, MAP1LC3A, MAP2K1, MAPK1, MAPK10, MAPK14, MAPK3, MARCKS, MARCKSL1, MARK2, MDGA1, MDGA2, MECP2, MPDZ, MPP2, MTOR, MYH10, MYO5A, MYO5B, MYO6, MYO9A, NAPA, NAPB, NAPG, NCAM1, NCAN, NCKAP1, NCS1, NCSTN, NDRG1, NDRG2, NEDD4, NEFH, NEFL, NEFM, NETO1, NF1, NGEF, NLGN1, NLGN2, NLGN3, NOS1, NOS1AP, NPTN, NPTX1, NPTX2, NPTXR, NR3C1, NR3C2, NRCAM, NRG1, NRG2, NRG3, NRGN, NRN1, NRP1, NRP2, NRXN1, NRXN3, NSF, NSG1, NSMF, NTN1, NTNG1, NTNG2, NTRK2, NTRK3, NUFIP1, NUMB, NUMBL, OLFM1, OLFM2, OPHN1, OPRD1, OPRK1, OPRM1, P2RX1, P2RX2, P2RX3, P2RX6, P2RX7, P2RY1, P2RY2, P2RY4, PABPC1, PACSIN1, PACSIN2, PAK1, PAK2, PAK3, PCBP2, PCDH15, PCDH17, PCDH8, PCLO, PDE4A, PDYN, PENK, PFN1, PFN2, PHB1, PHB2, PICALM, PICK1, PIN1, PIP5K1C, PLAT, PLCB1, PLCB3, PLCB4, PLCG1, PLCXD3, PLD1, PLEKHA5, PLEKHG5, PLG, PLS3, PLXNA4, PLXNC1, PLXND1, PNKD, PORCN, PPFIA1, PPFIA2, PPFIA3, PPFIA4, PPFIBP2, PPM1H, PPP1CA, PPP1CC, PPP1R1B, PPP1R9A, PPP1R9B, PPP2CA, PPP2R1A, PPP2R1B, PPP2R2A, PPP3CA, PPP3CB, PPP3CC, PPP3R1, PRKACA, PRKAR1A, PRKAR1B, PRKAR2A, PRKAR2B, PRKCA, PRKCB, PRKCD, PRKCE, PRKCG, PRKCI, PRR7, PRRT1, PRRT2, PSD, PSD2, PSEN1, PSEN2, PSENEN, PTEN, PTK2, PTK2B, PTN, PTPRA, PTPRD, PTPRF, PTPRN2, PTPRO, PTPRS, PTPRT, PTPRZ1, PUM1, PUM2, PURA, RAB10, RAB11A, RAB11B, RAB14, RAB17, RAB18, RAB1B, RAB21, RAB26, RAB27B, RAB2A, RAB33B, RAB35, RAB3A, RAB3B, RAB3C, RAB4A, RAB4B, RAB5A, RAB5B, RAB5C, RAB6A, RAB6B, RAB8A, RAB8B, RAC1, RAC3, RAP1A, RAP1B, RAPGEF4, RAPH1, RAPSN, RBMX, RELA, RGS14, RGS7, RGS7BP, RGS9, RHEB, RHOA, RIMBP2, RIMBP3, RIMS1, RIMS2, RIMS3, RIMS4, RNF10, RNF19A, RNF216, ROCK2, ROGDI, ROR2, RPH3A, RPL10, RPL10A, RPL11, RPL12, RPL13, RPL13A, RPL14, RPL15, RPL17, RPL18, RPL18A, RPL19, RPL21, RPL22, RPL23, RPL23A, RPL24, RPL26, RPL27, RPL27A, RPL28, RPL29, RPL3, RPL30, RPL31, RPL32, RPL34, RPL35, RPL35A, RPL36, RPL36A, RPL37, RPL37A, RPL38, RPL4, RPL5, RPL6, RPL7, RPL7A, RPL8, RPL9, RPLP0, RPLP1, RPLP2, RPS10, RPS11, RPS12, RPS13, RPS14, RPS15, RPS15A, RPS16, RPS17, RPS18, RPS19, RPS2, RPS20, RPS21, RPS23, RPS24, RPS25, RPS26, RPS27, RPS27A, RPS28, RPS3, RPS4X, RPS5, RPS6, RPS6KB1, RPS6KC1, RPS7, RPS8, RPS9, RPSA, RTN3, RTN4, RTN4R, SACM1L, SCAMP1, SCAMP5, SCG2, SCN10A, SCN11A, SCN1A, SCN8A, SCRIB, SDCBP, SEC22B, SEMA3A, SEMA3F, SEMA4F, SEPTIN11, SEPTIN3, SEPTIN5, SEPTIN6, SEPTIN7, SEPTIN8, SFPQ, SGIP1, SGTA, SH3GL1, SH3GL2, SH3GL3, SH3GLB2, SHANK1, SHANK2, SHANK3, SHISA6, SHISA7, SHISA9, SIPA1L1, SIRT2, SLC10A4, SLC16A1, SLC16A3, SLC16A7, SLC17A6, SLC17A7, SLC17A8, SLC18A1, SLC18A2, SLC18A3, SLC1A2, SLC1A6, SLC1A7, SLC22A2, SLC29A1, SLC2A3, SLC2A4, SLC30A1, SLC30A3, SLC32A1, SLC3A2, SLC6A1, SLC6A11, SLC6A17, SLC6A2, SLC6A3, SLC6A4, SLC6A5, SLC6A6, SLC6A7, SLC6A8, SLC6A9, SLC8A1, SLC8A2, SLC8A3, SLITRK1, SLITRK2, SLITRK3, SLITRK4, SNAP23, SNAP25, SNAP29, SNAP47, SNAP91, SNAPIN, SNCA, SNCB, SNX1, SORCS3, SORT1, SPARC, SPARCL1, SPTAN1, SPTB, SPTBN1, SPTBN2, SRC, SRCIN1, SRGN, STAT3, STAU1, STAU2, STON2, STX12, STX16, STX1A, STX1B, STX2, STX3, STX6, STX7, STXBP1, STXBP4, STXBP5, STXBP5L, SV2A, SV2B, SV2C, SVOP, SYDE1, SYDE2, SYN1, SYN2, SYN3, SYNE1, SYNGAP1, SYNGR1, SYNGR2, SYNGR3, SYNGR4, SYNJ1, SYNJ2, SYNPO, SYNPR, SYP, SYT1, SYT11, SYT2, SYT3, SYT4, SYT5, SYT6, SYT7, SYT9, TACC3, TAMALIN, TANC1, TANC2, TAOK2, TENM1, TENM2, TENM3, TENM4, TERF2, TIAM1, TMEM163, TNC, TNIK, TNR, TPD52, TRIM3, TRIM9, TRIO, TSC1, TSC2, TTYH1, TUBA1A, TUBB2B, TUFM, UBA52, UBE3A, UNC13A, UNC13B, UNC13C, USP46, USP8, VAMP1, VAMP2, VAMP3, VAMP4, VAPA, VCAN, VCP, VCPIP1, VDAC1, VGF, VHL, VPS11, VPS16, VPS18, VPS33B, VPS35, VPS45, VTI1A, WASF1, WASF2, WASF3, WASL, WFS1, WLS, WNK1, WNT3A, WNT5A, WNT7A, YES1, YWHAE, YWHAG, YWHAH, YWHAQ, YWHAZ, ZDHHC5
